Source: Rummagene, which extracts columns of genes from supplementary tables. Genes are given as human symbols even where the study used another organism, and not in the table's order.

Genes (44): SPHKAP, ITGA4, STUB1, MAP2, NBEA, PCNT, MYO7A, RSPH3, AKAP12, AKAP1, LDB3, NF2, AKAP3, OPA1, AKAP9, AKAP5, AKAP4, PIK3CG, CBFA2T3, ACBD3, AKAP13, AKAP8, AKAP11, ARFGEF2, RAB32, AKAP19, CRYBG3, AKAP6, CMYA5, MSN, EZR, AKAP17A, TNNT2, PDE4DIP, RUNX1T1, CHD8, AKAP8L, AKAP14, AKAP10, AKAP7, MYRIP, SYNM, GSKIP, PALM2AKAP2
Column: v1.xml-Table_1-Gene

Paper: PMC7890593
